Paper: PMC8609038
Gene lists read by software from the paper's tables and supplementary files (Rummagene). Names were converted to human gene symbols, whatever the organism studied; row order is not kept.

Column: 13311_2021_1070_MOESM18_ESM.csv--name
Caption: to mitochondrial-related function (e.g., NDUF, COX and CYC) (see specific log2FC in Supplementary Tables 2–**3**)  Supplementary file18 (CSV 165 KB)
Genes (1174): AAMP AARS1 AASS ABCB7 ABCD3 ABCF3 ABRACL ACAA2 ACACA ACAD11 ACAD9 ACAT1 ACAT2 ACLY ACO1 ACOT1 ACSL3 ACSL4 ACTL6A ACTN1 ACTN4 ACYP1 ADAR ADD1 ADH5 ADISSP ADNP ADSL AFDN AFG3L2 AGK AGL AHNAK AHSG AIP AK2 AK4 AKAP1 AKAP12 AKR1A1 AKR1B1 ALB ALDH1A2 ALDH2 ALDH3A2 ALDH7A1 ALDOA ALKBH5 ALYREF AMOT ANAPC7 ANKLE2 ANLN ANP32A ANP32B ANP32E ANXA1 ANXA2 ANXA5 ANXA6 AP1B1 AP2A1 APEX1 APIP APMAP ARCN1 ARF1 ARF5 ARFGAP3 ARHGEF2 ARID3A ARL6IP5 ARMC8 ARPC1A ARPC4 ARPP19 ASCC3 ASNS ASPH ASS1 ATAD1 ATF3 ATIC ATP13A1 ATP1A1 ATP1B1 ATP1B3 ATP2A2 ATP5F1A ATP5F1B ATP5MJ ATP5MK ATP5PD ATP5PO ATP6V0A1 ATP6V1B2 ATP6V1H ATRX ATXN2L B3GLCT BAG3 BAG6 BAX BAZ1A BAZ1B BCAT2 BCCIP BDH2 BICD2 BID BIRC6 BLVRA BLVRB BMS1 BOP1 BRD3 BRI3BP BSG C8orf33 C9orf72 CA2 CA8 CAD CALCOCO2 CALR CAMSAP2 CAND1 CANX CAP1 CAP2 CAPN1 CAPN2 CAPNS1 CARS1 CASP8 CAST CAT CBR1 CBX1 CBX5 CBX8 CC2D1A CCAR1 CCAR2 CCDC137 CCDC167 CCDC88A CCT4 CCT5 CCT6A CCT8 CD151 CD59 CD63 CDC27 CDC42EP1 CDCA8 CDK2 CDK6 CDKN2A CEBPZ CENPF CENPV CEP78 CETN2 CHAC2 CHAF1A CHAMP1 CHD1 CHD1L CHD4 CHD7 CIRBP CISD1 CKAP5 CKB CKS1B CLASP1 CLASP2 CLIC1 CLN6 CLPP CLTA CLTC CMC2 CNP COA3 COG4 COIL COLGALT1 COMMD8 COPA COPB1 COPB2 COPG1 COPG2 COPS4 COPS5 CORO1B CORO1C COTL1 COX4I1 COX5A COX5B COX6B1 COX6C COX7A2 COX7A2L COX7C COXFA4 CPNE1 CPSF2 CPSF4 CPSF6 CRABP2 CRKL CRTAP CSDE1 CSNK1A1 CSNK1E CSRP2 CTBP2 CTCF CTH CTNNA1 CTNNB1 CTNND1 CTPS1 CTPS2 CTSA CTSB CTSD CTSL CTTN CUL1 CUL4B CUTA CYB5R3 CYC1 CYFIP2 CYP51A1 DACH1 DARS1 DARS2 DBN1 DCAF1 DCAF7 DCAKD DCK DCP1A DCXR DDAH1 DDRGK1 DDT DDX1 DDX10 DDX17 DDX18 DDX24 DDX27 DDX3X DDX46 DDX5 DDX54 DDX55 DDX56 DFFA DHCR24 DHCR7 DHFR DHRS4 DHRS7 DHX33 DHX36 DHX37 DHX40 DHX8 DHX9 DLD DNAJA2 DNAJB11 DNAJC1 DNAJC8 DNM1L DNMT1 DPCD DPH2 DPM1 DPYSL2 DPYSL5 DRG1 DRG2 DST DUSP12 DYNC1H1 DYNC1I2 ECHS1 ECI1 ECI2 ECPAS EDC4 EEF1A1 EEF1A2 EEF1D EEF2 EEF2K EIF1 EIF2AK2 EIF2B5 EIF2S1 EIF2S2 EIF2S3 EIF3A EIF3C EIF3D EIF3E EIF3H EIF3J EIF3L EIF3M EIF4A1 EIF4A2 EIF4E EIF4EBP1 EIF4H EIF5 ELOVL4 EMC2 EMD EMG1 ENO2 EPB41 EPB41L2 EPB41L3 EPHX1 ERO1A ERP29 ERP44 ESYT1 ETFA EXOC3 FAH FAHD2A FAM114A2 FAM50A FANCI FAR1 FASN FASTKD2 FBXO22 FDFT1 FDPS FDX1 FDXR FECH FEN1 FHL1 FKBP10 FKBP5 FLAD1 FLNA FLNB FLNC FLVCR1 FMR1 FSCN1 FTH1 FTSJ3 FUBP1 FUNDC2 GAA GABARAPL2 GADD45GIP1 GANAB GAPVD1 GARS1 GART GBA1 GBF1 GCA GCLM GDI1 GDI2 GET3 GFM1 GFPT1 GFUS GLA GLO1 GLUD1 GLUL GLYR1 GM2A GMDS GMFB GMPR2 GNAI2 GNAI3 GNAS GNB4 GNE GNL2 GNPDA1 GOLPH3 GOLT1B GORASP2 GOT1 GPCPD1 GPD1L GPI GPT2 GPX1 GRHPR GSPT1 GSS GSTM2 GSTO1 GTF2E2 GTF2F1 GTF2I GTPBP4 GYS1 GYS2 H1-2 H3C15 H4C1 HADH HADHA HADHB HARS1 HAX1 HBA1 HBD HBS1L HCFC1 HDAC6 HDDC2 HDLBP HEATR1 HEBP1 HECTD1 HELZ HERC5 HEXB HGS HIBCH HINT1 HK2 HMGA1 HMGA2 HMGB1 HMGCS1 HMOX2 HNRNPA1 HNRNPA3 HNRNPDL HNRNPK HNRNPR HNRNPUL2 HOOK1 HP1BP3 HSCB HSD17B11 HSD17B4 HSDL2 HSP90AB1 HSP90B1 HSPA12A HSPA14 HSPA1B HSPA5 HSPA8 HSPB1 HSPD1 HSPE1 HSPH1 HUWE1 IARS1 IBA57 IDH1 IDH2 IDH3A IDI1 IFITM2 IFRD1 IFT25 IGF2R IGSF3 ILF2 ILF3 IMMT IMP3 IMP4 IMPA1 INCENP INPPL1 INTS3 IPO11 IPO4 IPO5 IPO7 IQGAP1 IQGAP2 IRS4 ISOC1 ITGA2 IVNS1ABP JAK1 JAM3 JMJD6 JMY JPT1 JUN JUP KAT7 KCTD12 KDM3B KDM6A KHSRP KIF14 KIF20B KIF22 KIF2C KIFBP KIN KLHL13 KMT2A KNOP1 KPNB1 KRT18 KRT8 KRTCAP2 KTN1 LACTB LAMC1 LAMP1 LAMP2 LAMTOR3 LAMTOR5 LAP3 LARS1 LDHA LETM1 LGALS1 LIMA1 LIPA LMNA LMNB2 LONP1 LRPAP1 LRRC41 LRRC47 LSM1 LSM2 LSS LTV1 LUC7L2 LUC7L3 LUZP1 LXN MACROD1 MAD1L1 MAGED2 MAGT1 MAP1B MAP2K1 MAP2K6 MAP3K3 MARCKS MARCKSL1 MARS1 MATR3 MCL1 MCM2 MCM4 MCM5 MCM6 MCM7 MDC1 MDK ME1 ME2 MECP2 MED1 METAP2 MFN2 MGST1 MICU2 MIEF1 MIER1 MINPP1 MKI67 MLLT11 MMGT1 MOB1B MON2 MORF4L1 MORF4L2 MOV10 MOXD1 MPHOSPH10 MPI MPST MPV17L2 MRI1 MRPL20 MRPL21 MRPL28 MRPL37 MRPL46 MRPL55 MRPL9 MRPS10 MRPS11 MRPS12 MRPS21 MRPS31 MRPS34 MRTO4 MSH2 MSH6 MSI1 MSN MT-CO2 MT-ND1 MTDH MTERF3 MTHFD1 MTHFD1L MTHFD2 MTOR MTPN MTREX MXRA7 MYADM MYH10 MYH9 MYO1C MYO1D MYO6 NAMPT NARS1 NASP NAT10 NCAPD2 NCAPG NCBP3 NCDN NDC1 NDUFA12 NDUFA2 NDUFA9 NDUFAB1 NDUFAF2 NDUFS1 NDUFV2 NEFL NEFM NELFA NEMP1 NFXL1 NHP2 NIPSNAP1 NIT2 NKRF NME4 NNT NOA1 NOL10 NOL11 NOL6 NOLC1 NOMO1 NOP53 NOP9 NPC2 NPEPPS NPTN NRBP1 NRDC NSA2 NSF NSFL1C NT5DC2 NTMT1 NTPCR NUBP2 NUCB1 NUDC NUDT5 NUMA1 NUP133 NUP155 NUP160 NUP205 NUP210 NUP50 NUP62 NUP93 NUP98 NUSAP1 OAT OCLN OCRL OGA OGT OLA1 ORC3 ORC5 OSBPL2 OSTF1 OTUB1 OXA1L OXCT1 P3H1 P4HA1 P4HA2 P4HB PAAF1 PABPC1 PAF1 PAG1 PAIP1 PALLD PAPOLA PAPSS2 PARS2 PATZ1 PAXBP1 PBDC1 PBK PCBD1 PCCB PCK2 PCM1 PCNA PCNP PDCD11 PDCD4 PDCD6IP PDCL3 PDE4DIP PDHB PDIA4 PDIA6 PDK3 PDLIM1 PDLIM5 PES1 PEX3 PFDN5 PFKL PFKP PFN1 PGK1 PGM1 PGP PGRMC1 PHB1 PHF21A PHPT1 PIR PITHD1 PKM PKN2 PLAA PLCH1 PLD3 PLEC PLIN3 PLOD2 PLS3 PLSCR1 PMF1 PNP POLR1A POLR1D POLR1E POLR2C POLR2E POLRMT POU2F1 PPIB PPIE PPIH PPIL1 PPM1A PPME1 PPP1CB PPP1CC PPP1R13B PPP1R14B PPP1R8 PPP2R1B PPP2R2A PPT1 PRCC PRDX2 PRDX6 PREB PREP PREPL PRKAB2 PRKAR1A PRKCSH PRMT1 PRORP PRP4K PRPF6 PRPF8 PRR3 PSAT1 PSIP1 PSMA1 PSMA6 PSMA7 PSMB2 PSMB5 PSMC1 PSMC2 PSMC3 PSMC4 PSMC6 PSMD1 PSMD11 PSMD14 PSMD2 PSMD3 PSMD4 PSME1 PSME2 PSPC1 PSPH PTBP2 PTER PTK2 PTK7 PTPRF PUS7 PWP2 PYGB PYGL QARS1 RAB12 RAB13 RAB18 RAB2B RAB6A RAB6B RAB9A RABEP1 RABGGTB RACK1 RADX RAE1 RALA RALB RALY RANBP10 RANBP2 RANGAP1 RARS1 RAVER2 RBBP5 RBBP6 RBM12 RBM14 RBM15 RBM28 RBM3 RBMX RBMX2 RCC1 RCN1 RECQL REEP5 RFC2 RFLNB RFT1 RHOA RIC8A RIF1 RIOK2 RNASEH2A RNF114 RNF2 RNH1 RNPEP ROMO1 RPE RPL15 RPL23 RPL28 RPL35A RPL6 RPL7L1 RPLP1 RPN1 RPRD1B RPS10 RPS13 RPS15A RPS24 RPS27L RPS6KA3 RPS9 RRAGC RRBP1 RRM1 RRP12 RRP1B RRP8 RRP9 RRS1 RSL1D1 RTCA RTRAF S100A10 S100A11 S100A13 SAFB2 SAP130 SAP30BP SARS1 SARS2 SART1 SCARB1 SCARB2 SCO2 SCP2 SCPEP1 SDHB SDR39U1 SEC22B SEC23A SEC24C SEPHS1 SEPTIN6 SERPINB6 SERPINH1 SESN2 SET SETD1A SETD3 SETX SF1 SFPQ SFXN1 SH3GLB2 SHMT2 SHTN1 SIRAL1 SIX2 SKIC3 SKP2 SLC1A3 SLC1A5 SLC25A10 SLC25A13 SLC25A22 SLC25A24 SLC25A4 SLC27A4 SLC38A1 SLC39A1 SLC39A14 SLC3A2 SLC7A1 SLC7A5 SLIT1 SLIT2 SLU7 SLX9 SMAP1 SMARCA1 SMARCA5 SMARCC1 SMC2 SMIM20 SMIM7 SNAP23 SND1 SNRNP40 SNRPA SNRPA1 SNRPD2 SNU13 SNX4 SNX9 SON SORD SORT1 SPART SPOUT1 SPR SPTAN1 SPTBN1 SQLE SQSTM1 SRA1 SRC SRI SRP54 SRP9 SRPRB SRRM2 SRSF10 SRSF11 SRSF5 SSR3 ST13 STK26 STOML2 STT3A STT3B STUB1 STXBP1 SUB1 SUMF2 SUMO1 SUPT16H SUZ12 SYMPK TACC3 TAF15 TAGLN2 TARS1 TASOR TBC1D13 TBCB TBL3 TBP TBR1 TCEA1 TCEAL4 TCF25 TCOF1 TES TFAM TFRC THOC1 THOC6 THRAP3 THYN1 TK1 TLN1 TMA16 TMED7 TMEM106B TMEM126A TMEM192 TMEM245 TMEM43 TMEM98 TMOD3 TMX1 TMX2 TOLLIP TOM1 TOMM20 TOMM34 TOP2A TOP2B TOR1AIP1 TP53 TP53BP1 TPM4 TPP1 TPR TRAFD1 TRIM25 TRMT1 TRMT112 TRPS1 TSFM TSPAN3 TSPAN6 TSPO TSR1 TUBB2B TUBB6 TUFM TXLNA TXN TXN2 TXNDC17 TXNL1 UBA1 UBA2 UBA3 UBA6 UBAP2L UBE2K UBE2L3 UBE2M UBE2N UBE2Q1 UBE2T UBIAD1 UBP1 UBR5 UFL1 UGDH UGP2 UHRF1 ULBP2 UNC119B UNC45A UQCR10 UQCRB UQCRC1 UQCRC2 UQCRFS1 UQCRQ URGCP UROD USO1 USP10 USP24 USP33 USP36 USP39 USP48 USP5 UTP11 UTP15 UTP20 UTP6 UTRN VAPA VCP VIM VPS29 VPS33A VPS35 VTN VWA8 WASHC4 WDR1 WDR11 WDR3 WDR36 WDR4 WDR43 WDR48 WDR54 WDR6 WDR75 WRAP53 XPC XPNPEP1 XPO1 XPO5 XPOT XRCC3 XRCC5 XRCC6 XRN2 YARS1 YIPF4 ZC3H15 ZC3H18 ZC3H4 ZCCHC8 ZFPL1 ZFR ZGPAT ZNF280C ZNF362 ZNF384 ZNF503 ZNF768 ZNRD2 ZYX

Column: 13311_2021_1070_MOESM17_ESM.csv--name
Caption: the library as well as the resulting z-scores can be found in Supplementary Table **1**  Supplementary file17 (CSV 452 KB)
Genes (1635): AAAS AAK1 ABCC4 ABCF1 ABL2 ABRAXAS1 ABRAXAS2 ACAP2 ACBD5 ACD ACIN1 ACTR8 ADAM9 ADAR ADD1 ADD2 ADD3 ADGRL2 ADNP AEBP2 AFAP1 AFDN AFF4 AGFG1 AHCTF1 AHNAK AHSG AIDA AIFM1 AJUBA AKAP1 AKAP10 AKAP11 AKAP12 AKAP13 AKAP17A AKT1S1 ALKBH5 AMFR AMOT AMPD2 ANAPC1 ANK2 ANK3 ANKHD1 ANKRD17 ANKRD28 ANKS1A ANKS6 ANKZF1 ANLN AP1AR AP2A1 AP3B2 AP3D1 APC APIP APLP2 APTX ARFGAP1 ARFGAP2 ARFIP1 ARFIP2 ARGLU1 ARHGAP1 ARHGAP17 ARHGAP21 ARHGAP5 ARHGEF11 ARHGEF12 ARHGEF2 ARHGEF26 ARID1A ARID3A ARID3B ARID4B ARK2N ARMC10 ARMH4 ARPC1B ARPC5L ARRB1 ASAP1 ASAP2 ASCC3 ASXL2 ATAD2 ATAD2B ATAD5 ATE1 ATF7 ATF7IP ATG16L1 ATG2B ATG9A ATL1 ATN1 ATP13A1 ATP13A3 ATP5IF1 ATP8A2 ATRX ATXN2 ATXN2L ATXN7L2 AUTS2 AXIN1 BABAM1 BACC1 BAD BAG3 BAG6 BAIAP2 BAIAP2L1 BARD1 BAZ1A BAZ1B BAZ2A BCKDHA BCL11A BCL2L12 BCL2L13 BCL7A BCL7C BCL9 BCLAF1 BCOR BCR BET1 BICD2 BIRC6 BLM BMI1 BMS1 BOD1L1 BOP1 BPTF BRCA1 BRD1 BRD2 BRD3 BRD8 BRD9 BRI3BP BRPF3 BRSK2 BRWD3 BSDC1 BSG BTRC BUB1B BUB3 BUD13 BYSL BZW1 BZW2 C11orf96 C17orf75 C19orf47 C1orf21 C1orf35 C2CD2L C2CD3 C2CD5 C9orf40 C9orf78 CAAP1 CACNB2 CALU CAMK2D CAMSAP1 CAMSAP2 CAMSAP3 CANX CAP1 CAP2 CARHSP1 CARMIL2 CASC3 CAST CBX3 CBX5 CBX6 CBX8 CCAR2 CCDC120 CCDC14 CCDC43 CCDC6 CCDC8 CCDC82 CCDC86 CCDC88A CCDC9 CCDC93 CCNE2 CCNL1 CCNL2 CCNYL1 CCP110 CCT2 CCT8 CD2BP2 CDC20 CDC23 CDC27 CDC42BPA CDC42BPB CDC42EP1 CDC42EP4 CDC5L CDC6 CDCA2 CDCA7 CDCA7L CDCA8 CDK12 CDK13 CDK16 CDK17 CDK18 CDT1 CDV3 CEBPB CEBPZ CECR2 CENPC CENPF CENPI CENPT CENPU CENPV CEP128 CEP131 CEP170 CEP250 CEP350 CEP68 CEP85 CERS4 CGGBP1 CGN CHAF1A CHAF1B CHAMP1 CHCHD3 CHD1 CHD1L CHD2 CHD4 CHD7 CHD8 CHEK1 CHERP CHLSN CHMP2B CIC CIRSR CIT CKAP2 CKB CLASP1 CLASP2 CLASRP CLGN CLK1 CLK2 CLK3 CLK4 CLN3 CLN6 CLSPN CLTC CMIP CMTR1 CNBP CNDP2 CNNM4 CNOT12 COBLL1 COIL COPA COX4I1 CPA6 CPAP CPD CREBBP CRTC2 CRTC3 CRYBG3 CSDE1 CSNK1D CSNK1E CSPP1 CTDP1 CTNNA1 CTNNB1 CTNND1 CTPS1 CTR9 CTTN CTTNBP2NL CUEDC2 CUL4A CUL4B CUX1 CWC27 DAAM2 DAB2IP DACH1 DAPK1 DARS2 DAXX DBN1 DBP DCAF1 DCAF15 DCAF6 DCP1B DCUN1D4 DDA1 DDB2 DDHD1 DDX10 DDX17 DDX21 DDX24 DDX39A DDX41 DDX42 DDX5 DDX51 DDX52 DDX54 DEK DENND4C DENND5A DENND5B DENR DFFA DGCR8 DHCR7 DHX34 DHX57 DHX9 DICER1 DIDO1 DKC1 DLGAP5 DLX2 DMAP1 DMD DNAAF2 DNAJC1 DNAJC2 DNAJC9 DNM1 DNM1L DNPH1 DNTTIP2 DOCK11 DOCK4 DOCK7 DOK1 DONSON DOT1L DPYSL2 DSG2 DSN1 DSP DTD1 DTL DTNA DUS2 DUS3L DUSP16 DUSP9 DYNC1H1 DYNC1I2 DYNC1LI1 DYNC1LI2 EDC3 EDC4 EED EEF1D EEF2 EEF2K EEPD1 EFHD2 EFNB1 EFR3B EGLN1 EHBP1 EHMT2 EI24 EIF2A EIF2B4 EIF2B5 EIF2S2 EIF3A EIF3B EIF3CL EIF3E EIF3H EIF3J EIF3K EIF3M EIF4B EIF4EBP1 EIF4EBP2 EIF4ENIF1 EIF4G1 EIF4G2 EIF5 EIF5B ELF2 ELF4 EMD EML1 EML4 ENAH ENSA ENTR1 EPB41 EPB41L1 EPB41L2 EPB41L3 EPB41L4A EPRS1 EPS15 EPS15L1 ERCC5 ERICH1 ESF1 ESS2 ESYT1 ESYT2 EXO1 EXOC2 EXOC4 EYA1 EYA4 EZH2 F11R FAM117B FAM133B FAM169A FAM193A FAM199X FAM234A FAM76B FANCD2 FARP1 FAS FASN FAU FBRS FBRSL1 FBXL20 FCHO2 FERMT2 FGD1 FIP1L1 FKBP15 FKBP4 FKBP5 FLII FLNA FLNB FLNC FLVCR1 FLYWCH1 FMN2 FNBP1 FNBP4 FNDC3A FNTA FOXA1 FOXC1 FOXD3 FOXJ3 FOXK1 FOXK2 FOXO3 FRMD6 FRYL FTH1 FTSJ3 FUBP1 FUNDC2 FXR2 FYCO1 FYN G3BP2 GAB1 GAPVD1 GATA6 GATAD2A GATAD2B GBF1 GCFC2 GDAP1 GEMIN4 GFI1 GIGYF2 GINS2 GIT1 GJA1 GJC1 GKAP1 GLCCI1 GNL1 GNL3 GNL3L GOLGA4 GON4L GORASP1 GORASP2 GPALPP1 GPATCH2 GPATCH4 GPATCH8 GPCPD1 GPI GPN1 GPRIN3 GPS1 GRAMD1A GRB10 GRIP1 GRIPAP1 GRK2 GRWD1 GSE1 GSS GTF2F1 GTF2I GTF3C1 GTF3C2 GTPBP4 GTSE1 GYS1 H1-3 H2BC18 H3-4 H4C1 HACD3 HAUS6 HCFC1 HDAC1 HDAC7 HDGF HDGFL2 HDLBP HEATR1 HEATR6 HECTD1 HELLS HERC1 HERC2 HEXIM2 HIP1 HIRIP3 HJURP HMGA1 HMGA2 HMGN1 HMGN5 HMGXB4 HMOX1 HNRNPA1 HNRNPA2B1 HNRNPA3 HNRNPC HNRNPH1 HNRNPK HNRNPM HNRNPU HNRNPUL2 HOMEZ HOXA11 HOXA5 HOXB6 HPS1 HSD17B4 HSP90AA1 HSP90AB1 HSPA1B HSPA4L HSPB1 HSPBP1 HSPD1 HSPH1 HTATSF1 HTT HUWE1 ICE1 IFT43 IGF2BP2 IGF2R IKBKB IKZF5 ILF2 IMPDH2 INCENP INF2 ING5 INPPL1 INTS1 IQGAP2 IRF2BP1 IRF2BP2 IRF2BPL IRS4 ISL2 ITGA4 ITGB3BP ITPRID2 ITSN1 IVNS1ABP IWS1 JCAD JOSD1 JPH1 JPT1 JPT2 JUN JUND KANK2 KAT2B KAT6A KAT6B KAT7 KCTD12 KCTD3 KDM2B KDM3B KDM5A KDM5C KHDRBS1 KHSRP KIAA0930 KIAA1143 KIAA1191 KIAA1671 KIDINS220 KIF11 KIF18B KIF1A KIF1B KIF20A KIF21A KIF4A KLC1 KLC2 KLC4 KMT2A KMT2B KMT2D KNSTRN KPNA2 KRI1 KRTCAP2 KTN1 L3MBTL3 LARP1 LARP4 LARP4B LARP6 LARP7 LAS1L LASP1 LBR LCOR LEMD2 LEMD3 LEO1 LGALSL LIG1 LIG3 LIMA1 LIN28B LIN54 LMBRD1 LMNA LMNB1 LMNB2 LMO7 LMOD1 LNPK LPAR3 LPIN1 LPIN2 LRATD2 LRCH3 LRRC8A LRWD1 LSM11 LSM14A LSR LTV1 LUC7L LUC7L2 LUC7L3 LUZP1 LYSMD3 M6PR MACF1 MACIR MACROH2A1 MAD1L1 MAF1 MAGED2 MAK16 MAP1A MAP1B MAP1S MAP2K2 MAP2K4 MAP2K6 MAP3K2 MAP3K20 MAP3K21 MAP3K4 MAP3K7 MAP4 MAP4K4 MAP7D1 MAP7D3 MAP9 MAPK1 MAPK14 MAPK3 MAPK6 MAPT MARCKS MARCKSL1 MARK1 MARK2 MARK3 MAST2 MAST3 MATR3 MAVS MBD3 MBOAT7 MCC MCM2 MCM3 MCM3AP MCM4 MCM9 MCMBP MDC1 MDN1 MECOM MECP2 MED1 MED24 MED26 MEF2A MEF2D MEIS1 MELK MEPCE METTL16 METTL3 MFAP1 MGA MIA2 MICAL3 MICALL1 MID1 MIDEAS MIEF1 MIER1 MIS18BP1 MKI67 MLF2 MLLT3 MNX1 MORC3 MPDZ MPHOSPH10 MPHOSPH8 MPLKIP MPRIP MPZL1 MRE11 MREG MRPS16 MRTFA MRTFB MSANTD4 MSH6 MSI1 MSL2 MSX1 MTA1 MTA3 MTBP MTDH MTFR1L MTM1 MTMR3 MTRES1 MTRR MTX3 MYBBP1A MYC MYCBP2 MYEF2 MYH10 MYH14 MYO18A MYO1C MYO9B MYSM1 N4BP1 NAA10 NAA30 NACA NACC1 NAP1L4 NASP NAV1 NBAS NCAPD2 NCAPD3 NCAPG NCAPH NCAPH2 NCBP1 NCBP3 NCOA1 NCOA2 NCOA5 NCOA7 NCOR1 NCOR2 NDC1 NDEL1 NDRG2 NDRG3 NDUFAF2 NEFL NEFM NEK1 NEK3 NEK4 NEK9 NELFA NELFE NES NEXN NF1 NF2 NFATC2IP NFATC4 NFIC NFIL3 NFKBIL1 NFRKB NFX1 NFYA NGDN NGEF NHERF1 NHERF2 NHSL1 NHSL3 NIBAN2 NIFK NKAP NKAPD1 NKTR NKX2-4 NMD3 NME2 NMNAT1 NMT2 NOC2L NOL6 NOLC1 NONO NOP14 NOP2 NOP56 NOP58 NOPCHAP1 NOTCH2 NPDC1 NPM1 NR2C2 NRDC NSD1 NSD2 NSD3 NSMCE3 NSRP1 NUCKS1 NUCLEOLIN NUDCD3 NUDT5 NUF2 NUFIP1 NUFIP2 NUMA1 NUP107 NUP133 NUP153 NUP155 NUP188 NUP210 NUP214 NUP35 NUP42 NUP50 OBI1 OCIAD1 OCLN OGA OPHN1 ORC1 OSBP OSBPL11 OSBPL3 OSBPL8 OSBPL9 OSTF1 OTUD3 OTUD4 OTUD7B PA2G4 PABIR1 PABIR2 PABPN1 PACC1 PACS1 PACS2 PACSIN3 PAG1 PAGR1 PAK1 PAK4 PALB2 PALLD PALM PALM2AKAP2 PANK2 PARN PARP1 PATJ PATL1 PAXBP1 PAXX PBRM1 PBX2 PCBP1 PCDH7 PCDH9 PCF11 PCIF1 PCM1 PCNT PCYT1A PDAP1 PDCD4 PDCL PDE5A PDHA1 PDLIM1 PDLIM4 PDLIM5 PDPK1 PDS5A PDS5B PDYN PEA15 PEAK1 PELP1 PEX1 PEX14 PFKFB2 PFKFB3 PGAM1 PGRMC1 PGRMC2 PHACTR2 PHACTR4 PHC1 PHC2 PHC3 PHF14 PHF2 PHF20 PHF21A PHF23 PHF6 PHIP PHLDB1 PHRF1 PI4KB PIAS2 PIGA PIK3R2 PIP5K1A PJA1 PKN1 PKN2 PKP2 PKP4 PLCB3 PLCG1 PLCH1 PLEC PLEKHG3 PLPP6 PNISR PNKP PNN PNPO POGZ POLDIP3 POLR1A POLR1F POLR1G POLR2A POLR3C POLR3E POMT2 POP4 POU2F1 POU3F2 PPFIA1 PPFIA3 PPFIBP1 PPHLN1 PPP1R12A PPP1R12C PPP1R2 PPP1R7 PPP1R9A PPP1R9B PPP2R5C PPP2R5D PPP2R5E PPP4R2 PPP4R3A PPP6R3 PRC1 PRCC PRKAA2 PRKAR1A PRKAR2A PRKAR2B PRKCD PRKCE PRKD1 PRKD2 PRKD3 PRKDC PRKRA PRMT3 PROSER1 PROSER2 PROX1 PRP4K PRPF38B PRPF40A PRPSAP2 PRR11 PRR12 PRRC2A PRRC2B PRRC2C PSEN2 PSIP1 PSMA3 PSMA4 PSMA5 PSMC3 PSMD1 PSRC1 PTDSS1 PTDSS2 PTGES3 PTPN1 PTPN13 PTPN14 PTTG1 PUM1 PUM2 PUS1 PVR PWP1 PXN PYCR2 QSER1 R3HDM1 R3HDM2 RAB11FIP1 RAB3GAP1 RABGEF1 RABL6 RACGAP1 RAD23A RAD51AP1 RAD51C RAI14 RALBP1 RALGAPA1 RALGPS2 RALY RANBP1 RANBP10 RANBP2 RANBP3 RAPGEF6 RAPH1 RB1 RBBP6 RBBP8 RBM10 RBM12B RBM15 RBM15B RBM19 RBM20 RBM23 RBM25 RBM26 RBM33 RBM34 RBM39 RBM4 RBM5 RBM6 RBM8A RBMS1 RBMX RBSN RCAN1 REEP4 RELCH REPS1 RETREG2 RETREG3 RFC1 RFX5 RGPD5 RIC8A RICTOR RIF1 RIOK1 RIOK2 RIPOR1 RNF113A RNF169 RNF20 RNF25 RNF4 ROCK1 RPAP2 RPAP3 RPL12 RPL18 RPL21 RPL26 RPLP0 RPRD2 RPS2 RPS27 RPS27A RPS28 RPS3 RPS6 RPS6KA3 RPS6KB1 RPS6KB2 RPS6KC1 RRAGC RRBP1 RREB1 RRM2 RRN3 RRP12 RRP15 RRP1B RRP7A RSBN1 RSF1 RSL1D1 RSRC1 RSRC2 RTN1 RTN4 RUBCN RYBP SAAL1 SACK1D SACK1H SACS SAFB SAFB2 SALL1 SAMD1 SAMD4A SAMD4B SAMHD1 SAP30BP SART1 SASH1 SATB2 SAXO6 SCAF1 SCAF11 SCAF8 SCAMP2 SCAMP3 SCARF2 SCD SCML2 SCNM1 SCRIB SDCCAG8 SDE2 SEC16A SEC31A SEC61B SEC62 SENP3 SEPTIN5 SEPTIN9 SERBP1 SERINC1 SESN2 SETD2 SETX SF3A1 SF3B1 SF3B2 SF3B3 SFT2D2 SGO1 SGTA SGTB SH2D4A SH3BP1 SH3BP5L SH3GL1 SH3PXD2A SH3RF3 SHMT2 SHTN1 SIMC1 SIPA1 SIPA1L1 SKA3 SKI SLAIN2 SLBP SLC12A2 SLC12A4 SLC16A1 SLC17A5 SLC19A1 SLC20A1 SLC33A1 SLC35B2 SLC35F6 SLC35H1 SLC38A1 SLC39A6 SLC4A1AP SLC4A7 SLC61A1 SLC7A11 SLC7A6OS SLC9A1 SLCO4C1 SLF2 SLMAP SLX4 SMAD5 SMARCA1 SMARCA4 SMARCAD1 SMARCC2 SMC1A SMC5 SMG9 SMN1 SMPD4 SMTN SNAI2 SNCA SND1 SNRNP70 SNRPC SNRPD2 SNTB2 SNX17 SNX2 SNX27 SON SORBS3 SORT1 SOS1 SOX5 SP1 SP3 SP9 SPAG7 SPAG9 SPATA18 SPATC1L SPECC1 SPECC1L SPEN SPG21 SPIN1 SPINDOC SPTBN1 SQSTM1 SRBD1 SRCAP SRFBP1 SRPK1 SRPK2 SRPRB SRRM1 SRRM2 SRSF1 SRSF11 SRSF2 SRSF3 SRSF5 SRSF6 SRSF7 SRSF9 SSB SSBP3 SSR1 SSRP1 STAG2 STARD3NL STAU2 STIM1 STIM2 STK10 STK11 STK11IP STK39 STK4 STMN1 STOML2 STRIP1 STT3B STX10 STX7 STXBP4 SUB1 SUGP1 SUGP2 SUGT1 SUPT5H SUPT6H SURF2 SURF6 SUV39H1 SYDE1 SYMPK SYNE1 SYNE2 SYNJ1 SYNRG SYVN1 TACC1 TACC2 TACC3 TAF11 TAF15 TAF1D TAF3 TAF7 TAGLN2 TANC2 TAOK1 TASOR TASOR2 TBC1D1 TBC1D10A TBC1D10B TBC1D15 TBC1D22B TBC1D23 TBC1D2B TBC1D4 TBC1D9B TBCB TBCEL TBKBP1 TBX2 TBX3 TCEA1 TCF20 TCOF1 TCP11L1 TERF2 TERF2IP TET1 TEX14 TEX2 TFE3 TFG TFPT TGOLN2 THOC1 THOC2 THOC5 THRAP3 THUMPD1 TICRR TIMELESS TJP1 TJP2 TK1 TLE1 TLE3 TLE4 TLK2 TMEM115 TMEM184B TMEM192 TMEM201 TMEM209 TMEM230 TMEM39B TMEM41B TMPO TMX1 TNIK TNRC18 TNRC6A TOM1 TOMM20 TOP2A TOP2B TOPORS TOR1AIP1 TOR1AIP2 TP53 TP53BP1 TPD52L2 TPI1 TPR TPX2 TRA2A TRAF7 TRAFD1 TRAPPC9 TRERF1 TRIM24 TRIM28 TRIM3 TRIM33 TRIP10 TRIP12 TRMT1 TRMT112 TRPS1 TRUB1 TSC2 TSC22D3 TSC22D4 TSHZ3 TSLIG2 TTC1 TTC14 TTC28 TTC7A TTF1 TTK TUBA1B TUSC1 TUT4 TVP23C TXLNA TXLNG U2SURP UBA1 UBAP2L UBE2J1 UBE2O UBE4B UBN2 UBQLN4 UBR4 UBXN1 UBXN4 UCK1 UHRF1 UIMC1 UNCX UNG UNK USO1 USP1 USP10 USP15 USP20 USP24 USP33 USP34 USP36 USP47 USP48 USP5 USP6NL UTP14A UTP3 VAMP7 VAPB VCP VCPIP1 VDAC2 VIM VIRMA VPS13D VPS26A VPS4A VPS50 VPS72 VRK3 WAC WAPL WASHC2A WASHC5 WASL WBP11 WBP4 WDCP WDHD1 WDR17 WDR20 WDR33 WDR44 WDR47 WDR55 WDR59 WDR75 WFS1 WIZ WNK1 WRAP53 WRN WRNIP1 WWTR1 XAB2 XPC XPO6 XRCC1 XRCC2 XRCC4 XRCC6 XRN2 YAP1 YBX1 YBX3 YEATS2 YIF1A YLPM1 YTHDC1 YTHDC2 YWHAE ZBTB21 ZBTB33 ZBTB7A ZC3H11A ZC3H13 ZC3H14 ZC3H18 ZC3H4 ZC3HAV1 ZC3HAV1L ZC3HC1 ZCCHC17 ZCCHC8 ZDHHC5 ZEB1 ZFAND5 ZFC3H1 ZFHX4 ZFP91 ZFYVE19 ZGPAT ZHX1 ZIC5 ZKSCAN1 ZMYM2 ZMYM3 ZMYM4 ZMYND8 ZNF106 ZNF148 ZNF174 ZNF280C ZNF318 ZNF358 ZNF385A ZNF445 ZNF462 ZNF496 ZNF503 ZNF507 ZNF592 ZNF593 ZNF608 ZNF609 ZNF622 ZNF639 ZNF652 ZNF668 ZNF687 ZNF692 ZNF703 ZNF740 ZNF768 ZNF787 ZRANB2 ZRSR2 ZSCAN5B ZYX ZZEF1
